Paper: PMC5902979
Source: Rummagene, which extracts columns of genes from supplementary tables. Genes are given as human symbols even where the study used another organism, and not in the table's order.

Column: Table_4.XLSX-Wadi_sheep-Unnamed_5
Caption: Supplementary Tables S3, **S4**  Bonferroni-corrected genome-wide and chromosome-wise significant SNPs and their nearest gene based on the GWAS  Click here for additional data file
Genes (23): CAPN5, ACTN2, PRKX, GALNT13, ADGRB3, TMEM201, TYRP1, CELSR3, TMC3, FBN1, BMPR1B, ESRRB, CNTNAP2, BPIFB2, GMNC, SFMBT2, DIAPH3, GRIN2A, GRM3, MAN2A1, SLC25A33, RGS12, ZNF19

Column: Table_4.XLSX-Hu_sheep-Unnamed_4
Caption: Supplementary Tables S3, **S4**  Bonferroni-corrected genome-wide and chromosome-wise significant SNPs and their nearest gene based on the GWAS  Click here for additional data file
Genes (35): DLGAP2, CENPP, CRB1, GABBR1, PLCB4, GPALPP1, ERI1, CNTN6, SORL1, SLC5A12, ABCA3, MVB12B, ARHGAP26, FFAR4, GRIA2, PCDH10, NOL8, DMD, GRIN2A, PTPRG, SMAD1, IRF3, RNF180, DMRT2, RPS6KA3, CTNNB1, FAT4, MARCHF11, PTPRD, PIK3C3, TESMIN, ECD, ZNF469, SGCZ, QKI

Column: Table_4.XLSX-Icelandic_sheep-Unnamed_4
Caption: Supplementary Tables S3, **S4**  Bonferroni-corrected genome-wide and chromosome-wise significant SNPs and their nearest gene based on the GWAS  Click here for additional data file
Genes (8): ERICH2, GPC6, SLITRK6, NRXN3, THUMPD2, GPC5, NCOA1, TLL1

Column: Table_4.XLSX-Finnsheep-Unnamed_4
Caption: Supplementary Tables S3, **S4**  Bonferroni-corrected genome-wide and chromosome-wise significant SNPs and their nearest gene based on the GWAS  Click here for additional data file
Genes (36): EPB41L4A, ADK, IRX1, CASK, FAM185A, TTLL1, SGMS1, COL6A6, SLC15A1, CREB5, SLC24A4, PHYHIPL, MSR1, AJAP1, UBE4B, FLT1, TCHP, KDM2A, PLAGL2, TENM3, PRKX, SIGLEC11, BLMH, WDR7, HPSE2, ELOVL5, TBC1D17, KCNH7, CLVS2, RBM4B, TM9SF4, PRKD1, DNM3, NPAS3, SMO, ZEB2

Column: Table_4.XLSX-Romanov_sheep-Unnamed_4
Caption: Supplementary Tables S3, **S4**  Bonferroni-corrected genome-wide and chromosome-wise significant SNPs and their nearest gene based on the GWAS  Click here for additional data file
Genes (30): RBSN, SOX5, ESR2, ITGA9, IYD, RFTN1, DSG1, ARAP1, PRCC, TUBGCP5, TMEM229B, HK3, PNLIP, ABHD5, PLEKHH1, AP2A2, BCKDHB, NOL4, FMNL2, GRB14, GPR26, WWOX, CPNE8, GRXCR2, HHIP, PEMT, MED9, SOX6, KSR2, OPCML

Column: Table_4.XLSX-Texel_sheep-Unnamed_4
Caption: Supplementary Tables S3, **S4**  Bonferroni-corrected genome-wide and chromosome-wise significant SNPs and their nearest gene based on the GWAS  Click here for additional data file
Genes (37): SLC1A3, ADAMTS12, ARHGAP32, KHDRBS2, ESR1, REPS2, GRSF1, PTPRT, JAM3, ZNF532, ITGBL1, DRC7, ANKRD17, DAB2, EMB, LRP1B, LRP5, ETS1, FYB1, TOX3, NIM1K, CASTOR2, NNT, KIFC3, ZNF469, HS3ST3A1, NIPBL, GHR, SEMA5A, CSNK1G1, CHD9, IL7R, C9, BARX2, KIF6, PDZD2, MAMLD1
